Source: Rummagene, which extracts columns of genes from supplementary tables. Genes are given as human symbols even where the study used another organism, and not in the table's order.

Genes (107): AHNAK, CTNND1, MYO1D, CSN1S1, TUBA1A, SF3B3, SPTAN1, HSPA8, HKDC1, HNRNPU, LONP1, EEF1A1, FCHO2, TUBB6, VIM, MYO1B, YBX3, DDB1, EEF2, SND1, SRRT, ADAR, DBN1, EFTUD2, ENO3, COPG1, FLNC, AP2A2, POLDIP3, HSPH1, GANAB, HSP90AB1, SERPINH1, MYH10, KRT9, KRT5, AP2A1, PLEC, KPNB1, SFPQ, ATP4A, CLTCL1, ACTA1, HADHB, ACTN1, UPF1, HSPA5, CLTC, KRT1, ILF3, KRT2, MVP, H4C13, FXR2, FLOT1, ACTN4, TUBB3, DAB2, ACTR3, MYO1C, PRPF6, MYH9, EPHB2, HSPA4, PPL, KRT8, ALB, PDIA6, TUBB, YBX1, MCM6, FLOT2, NPEPPS, MYH14, DDX21, SSB, KRT10, EEF1A2, LIMA1, ACTB, ATP5F1B, LSG1, GFAP, HSP90B1, ST13, AP2B1, CTNNA1, DPEP1, MTHFD1, ENO1, MYO6, SAMM50, SRBD1, KRT18, LARP1, EEF1G, ITGB1, TUBB1, HNRNPH2, NUCLEOLIN, GART, EIF4A1, CORO1C, HIP1, HNRNPUL1, UQCRC1, MOV10
Column: media-1.xlsx-WA1_bands_AGMsearch-Gene_Symbol

Genes (73): GANAB, SSB, HNRNPU, LSG1, YBX3, ENO1, MYO1B, MOV10, KRT10, MYH10, EEF2, FLOT2, CLTC, YBX1, AP2B1, KRT76, SFPQ, TUBA1A, DBN1, NUCLEOLIN, TUBB1, SPTAN1, GFAP, AP2A1, MYH9, MYO1D, ACTR3, KRT2, USP10, NPEPPS, KRT8, ENO3, MYO1C, CORO1C, KRT9, DAB2, VCP, MICAL3, EPS15, MYO1E, ACTB, HSPA8, KRT1, HNRNPH2, NUP98, PSMD2, HSP90B1, DPEP1, TUBA1B, PMPCB, TOP1, HKDC1, PPL, KRT5, EEF1A2, PLEC, HADHB, FLOT1, ACTA1, VIM, ACTN1, ACTN4, CLTCL1, SERPINH1, MVP, TUBB3, KRT18, AP2A2, ALB, HSPH1, HNRNPUL1, SND1, HSPA4
Column: media-1.xlsx-Delta_bands_AGMsearch-Gene_Symbol

Genes (65): NUCLEOLIN, ACTA1, ENO1, ENO3, DPEP1, ALB, PPL, EPS15, KPNB1, KRT8, EEF1A2, CLTC, WASHC5, DBN1, KRT76, KRT18, MYO19, PSMD2, MYH9, LIMA1, HNRNPU, ACTN1, TUBA1A, HSPA4, MYO1B, RABEP1, FKBP15, AP1B1, CD2BP2, MYO1D, AP2B1, NUP98, LONP1, CSE1L, VCP, PLEC, IMMT, MVP, HKDC1, TUBB1, CLTCL1, TUBB3, HADHB, MYH10, HSP90B1, ACTN4, KRT2, HNRNPH2, KRT1, EEF2, SPTAN1, ACTB, AP2A1, ZC3H7B, HIP1, SFPQ, CORO1C, DAB2, VIM, MYO1C, MYO6, HSP90AB1, CTNND1, AP2A2, SND1
Column: media-1.xlsx-Mock_bands_AGMsearch-Gene_Symbol

Paper: PMC10979914
